Paper: PMC10091652
Source: Rummagene, which extracts columns of genes from supplementary tables. Genes are given as human symbols even where the study used another organism, and not in the table's order.

Column: 12859_2023_5278_MOESM1_ESM.xlsx-Subtype_I_DEGs-Ensemble_ID
Caption: we identified subtype-specific DEGs for each molecular subtype and each cell type (Additional file **1**)  Additional file 1. Table S1: Molecular subtype-specific DEGs information, the enrichment with SFARI ASD genes, and the association with clinical scores
Genes (431): RPS24, ACTN4, CIRBP, SHC2, PLD5, PTAR1, PDE4B, TRPC4, LAMP2, SOX6, ZNF98, LEPR, KHDRBS3, SLC8A1, NRG1, HMGCS1, CCND1, CSMD3, LRFN5, PRR16, R3HDM1, ZMAT3, GRID2, DGKG, SLC24A3, MCTP1, PDGFRB, RHOBTB3, KCTD16, RIMS2, TNK2, ZNF518A, GLCCI1, UBL3, OLIG1, JUN, NEFM, TRPS1, SLC44A5, CX3CR1, PLCB4, PLCL1, FLRT2, ROBO2, CDH10, RYBP, FERMT1, TUBB2A, LRP2, SRRM2, TAFA2, CASK, MMD2, GALNT13, SLAIN1, CNKSR2, GALNTL6, CTNNA3, NKAIN3, XYLT1, SCN9A, GPC5, VGF, COL20A1, SLC22A10, FAM241A, RAB3C, COL5A2, FAT3, TTC28, FGF14, FGFR3, CELF2, ZFYVE16, MPPED2, CAMK4, NHSL1, TMEFF2, ANKRD55, ZNF428, CNTNAP5, PCLO, NOVA1, HS6ST3, LINC02798, PNOC, BBS9, INSIG1, PTPRK, KCNB2, DENND2A, GPR37L1, GPS1, RIT2, ZNF804A, MAN2A1, TSHZ1, GABRG3, ELAVL2, SLC9A9, LAMTOR1, RGS5, SNTG1, GULP1, TUBB2B, RORB, TMTC4, PRKG1, SPART, FEZ1, RASGRF2, PDLIM5, CNTNAP2, FARP2, PAM, DRD4, DAAM2, GRM5, ADCY8, CCSER1, TRPM3, CSPG5, GRM7, FGFR2, RORA, SLC39A10, PLCXD3, NRGN, PTN, NBPF19, MMP16, HSPH1, GPR158, ENO1, PTPRE, CNTN5, RBMS3, CBLN2, KAT2B, ELAPOR2, RERG, GRIK2, GAREM1, EDF1, ITM2C, KCNH7, ITGB8, SGK1, ROBO1, DGKB, FRMD4A, RABAC1, ANKRD12, AGBL4, CAMK2D, EGR1, SORT1, DPP7, NREP, LRP1B, PLPPR1, PIGN, GABRB2, CCK, AK5, BDNF, TMEM144, SPARCL1, DCLK2, RBFOX1, PCGF5, EYA1, ACAP3, LHFPL6, ADIPOR2, VCAN, DPYD, SST, FUT8, MBP, CACNG4, GLIS3, LHFPL2, ZBTB20, ADGRL2, GRM3, TMEM165, ZC4H2, POU6F2, CRH, KHDRBS2, RRP1, PTPRD, PLXDC2, SPOCK2, MED12L, AGAP1, PCDH9, MDGA2, ST6GALNAC3, RFTN2, CAMK2G, GNAL, ZHX2, KANSL1L, HOMER1, PCSK5, PDE10A, COL5A3, MARCHF1, LSS, HIF3A, ARMH4, NPAS3, SYN2, FMN1, SPOCK3, UNC5C, FBXW5, SEMA5A, ERC2, CAPS2, UBC, PDZD2, EPHA5, SMOC1, ZFPM2, HDAC9, NKAIN2, ST6GALNAC5, EYS, MCTP2, CDH20, ELP4, ALCAM, GALNT17, RIMS1, CXCL14, ZEB2, SLC4A4, PTGDS, GNAI1, GAB1, TMBIM6, STMN4, CST3, PTPN13, COL9A2, DIAPH2, DPY19L1, TSC22D4, CDH8, MVD, RGS12, CAMK2N1, CLU, LRRTM4, GSG1L, ASPNAT, FGF12, GPC6, FAM13A, HS3ST5, CA10, BRINP3, TLE4, SORBS2, GUCY1A2, CDH18, CERCAM, SYNPR, ASPH, PLCH1, CADPS, NRXN1, KANK1, UBQLN2, MT3, IL1RAPL1, KCNIP4, HCN1, NETO1, SLC24A2, OLFM1, PTMA, MET, GLUL, RPL13, ZNF804B, PDZRN4, ADGRB1, GABRG1, QKI, ERBB4, IL6ST, FAM174C, CRB1, CHN1, KIF26B, CASKIN1, CSMD1, CLIP2, ADD3, PITPNC1, ARL15, PAG1, UNC5D, EEF1A2, PCP4, KCNC2, SGCD, APOE, KCND2, CACNA2D1, ZNF704, TBC1D4, DTNA, NEGR1, CHST11, TMEM259, GRM1, ETV5, SQLE, CXXC4, ZNF385B, RALYL, SLIT2, ZDHHC20, NRF1, PER1, PRKCB, PFKFB3, COL18A1, TENM2, PHF21A, ELFN1, TUBA1A, NECTIN3, OLFM2, FDFT1, MGAT4C, CHSY3, ZEB1, CDH12, PCDH7, SLC1A3, JUNB, ZNF652, OLFM3, DPP10, MEF2C, RBMX, RPL37A, CEMIP, RFX3, AQP4, GRIN2B, SHC3, PIP4K2A, CALB1, NTNG1, TNIK, MYO6, LPIN1, ARPP21, TSPYL1, TRPC6, EPHA3, PDE1A, SRCIN1, PCDH15, NRXN3, RYR3, EPHA6, LINGO2, ARHGAP5, MSMO1, PAQR8, MT1E, SREBF2, SYT1, KCNA2, TRHDE, NSMF, FADS2, NXPH1, FBLN2, OPHN1, RGS6, RER1, DACH1, ID2, KCNQ5, PTPRZ1, ACAT2, KCTD8, DOCK4, ELL2, NR4A1, FAM107A, SERPINI1, TTYH3, IPCEF1, SCD, CDK6, ATRNL1, FOS, KCNH5, EFNA5, CNTN4, SEMA6D, HSPA1A, ARAP2, CPEB2, FRMPD4, ARHGAP42, CACNA2D3, LRRC4C, MYRIP, KCNT2, SHTN1, GRIA4, SGCZ, KAZN, SOX5, TAFA1, SH3GL3, FSTL5, RUNX1T1, CLDN11, SORL1

Column: 12859_2023_5278_MOESM1_ESM.xlsx-Subtype_I_DEGs-Symbol
Genes (432): ASPNAT, ZBTB20, DIAPH2, PHF21A, CAPS2, SLC1A3, PTPN13, RIMS2, TMTC4, ASPH, CNTNAP5, KHDRBS2, NRXN3, CRH, KCNH7, SPOCK3, ZNF804B, IPCEF1, SPART, RFTN2, MEF2C, ETV5, GPS1, MYRIP, CACNA2D1, PTPRK, JUN, SHC3, EPHA6, KCTD8, MET, PTPRZ1, EYA1, SREBF2, FAT3, SLIT2, CACNA2D3, CA10, PLD5, FSTL5, RGS6, FGFR3, DPYD, FAM13A, SHC2, HS3ST5, HOMER1, CDK6, CXCL14, CXXC4, SGCD, GSG1L, MDGA2, HMGCS1, LAMTOR1, DENND2A, CADPS, NEGR1, AK5, CST3, TTYH3, CHN1, ARMH4, CSMD3, OLFM3, SLC24A2, NRF1, ZNF117, CCSER1, TRPS1, COL5A2, EGR1, UBL3, MED12L, FBXW5, EDF1, TSPYL1, RERG, RAB3C, SOX6, PDZD2, CX3CR1, XYLT1, DCLK2, CNTNAP2, ST6GALNAC3, LHFPL6, TENM2, HS6ST3, PAQR8, SQLE, CAMK2G, RGS12, EYS, NXPH1, BBS9, LPIN1, PTMA, LHFPL2, GALNT17, TSHZ1, ARPP21, STMN4, AGBL4, GALNTL6, ZFPM2, CAMK2D, ELP4, PITPNC1, ZDHHC20, SLC8A1, HDAC9, ZNF652, CHST11, RIMS1, RALYL, R3HDM1, SNTG1, LRP2, PFKFB3, PAG1, ARHGAP5, ACAP3, SLC9A9, ACAT2, FGFR2, ZNF704, PDZRN4, CACNG4, PCDH15, NTNG1, PCDH7, KANSL1L, RRP1, COL18A1, RHOBTB3, GRM7, MT3, LRRC4C, ADCY8, SH3GL3, CBLN2, RYR3, GALNT13, LAMP2, GNAI1, GULP1, ZEB2, CIRBP, MSMO1, SORT1, SPOCK2, TUBB2A, CRB1, ITGB8, PIP4K2A, GUCY1A2, PCDH9, RFX3, LRP1B, ROBO1, KCNA2, RABAC1, SLC4A4, TNIK, GRIN2B, RIT2, DPP7, PLCXD3, SERPINI1, LRRTM4, GRIK2, GAB1, IL1RAPL1, ACTN4, ZEB1, RASGRF2, SYT1, RPL37A, TUBA1A, PDE4B, FERMT1, CTNNA3, FBLN2, VGF, POU6F2, KCNIP4, PDE1A, CAMK2N1, ST6GALNAC5, NEFM, MPPED2, GLUL, FEZ1, CAMK4, KAT2B, GABRG1, ITM2C, MCTP2, NETO1, SGCZ, ARHGAP42, NKAIN3, RUNX1T1, ERBB4, FAM107A, SPARCL1, SLC39A10, PDE10A, PNOC, RYBP, SHTN1, ALCAM, LEPR, ZNF518A, CDH10, KCNH5, DGKB, CPEB2, RBMX, PLCL1, SCD, PRKG1, CDH12, GRM3, CASKIN1, MMP16, CNKSR2, ELAPOR2, SLC24A3, TMEM144, GPR37L1, SORL1, GRM1, ERC2, ZNF428, CNTN5, SLC44A5, DOCK4, MAN2A1, MBP, FLRT2, SEMA5A, BRINP3, PLXDC2, TRPM3, SGK1, SOX5, PAM, MYO6, PDGFRB, IL6ST, CDH8, FARP2, NSMF, PTGDS, PLCH1, MGAT4C, KANK1, ZFYVE16, SORBS2, SST, KAZN, ID2, CLU, KCND2, AGAP1, UBQLN2, PCGF5, COL9A2, LINC02798, EFNA5, TTC28, LINGO2, GRIA4, ZHX2, FAM174C, EEF1A2, PRR16, TNK2, NECTIN3, PER1, PTPRD, DPP10, UBC, ELAVL2, TMEM259, NRG1, ZNF804A, CHSY3, KCTD16, ADGRB1, COL5A3, NKAIN2, TMEM165, ELFN1, CASK, TSC22D4, HCN1, PRKCB, RPL13, BDNF, FADS2, JUNB, CNTN4, SYNPR, SRRM2, TLE4, FOS, TRPC4, KCNB2, OPHN1, NOVA1, NHSL1, ENO1, LSS, GPC6, SEMA6D, GPR158, CERCAM, PLCB4, HIF3A, GAREM1, ADGRL2, FGF14, TRPC6, SRCIN1, MT1E, KHDRBS3, EPHA5, ZMAT3, GABRG3, KCNT2, NRXN1, FMN1, VCAN, CELF2, DGKG, NBPF19, ARAP2, GABRB2, FAM241A, ANKRD12, CDH18, DACH1, TAFA2, ROBO2, COL20A1, HSPA1A, ATRNL1, CDH20, ADIPOR2, DTNA, SYN2, KIF26B, MCTP1, INSIG1, SMOC1, EPHA3, CALB1, AQP4, QKI, NRGN, DRD4, PTN, CLIP2, FUT8, TMEFF2, OLFM1, LRFN5, FRMD4A, CLDN11, SLAIN1, PIGN, DPY19L1, CSMD1, PDLIM5, FDFT1, PCP4, GLCCI1, PTAR1, SLC22A10, OLFM2, FGF12, RORB, RPS24, PLPPR1, TUBB2B, CCND1, NPAS3, HSPH1, RBMS3, UNC5C, PCLO, NR4A1, RGS5, RBFOX1, KCNC2, ZC4H2, ARL15, TBC1D4, ZNF98, MMD2, KCNQ5, GNAL, CEMIP, PTPRE, GPC5, CCK, ELL2, NREP, CSPG5, FRMPD4, DAAM2, RORA, ANKRD55, PCSK5, ZNF385B, SCN9A, OLIG1, GRID2, RER1, ADD3, GRM5, TRHDE, APOE, GLIS3, MVD, TAFA1, MARCHF1, TMBIM6, UNC5D

Column: 12859_2023_5278_MOESM1_ESM.xlsx-Subtype_II_DEGs-Ensemble_ID
Genes (210): CNKSR2, PTPRT, IL1RAPL1, SERPINI1, UNC5C, SLC7A11, WBP2, ELAVL2, ZHX3, CNTNAP2, CACNA2D1, FLRT2, LMO4, CAMK2D, GRM5, SNCA, PIP4K2A, CANX, TENM2, EFHD2, PDZD2, GABRG3, SLC35F1, GPC5, CUX2, NELL1, RIN2, DIRAS2, PAM, CHRM3, KCNIP4, SHISA9, NRXN1, TSPAN7, SLC4A4, GNAL, NDST3, TMEM132D, F3, BRINP3, VMA21, KCNH7, GABRB2, GRIK3, PCSK2, NEGR1, PHYHIP, DGKG, SDCBP, RFX3, LINGO2, DPP6, GRID2, GRM1, LRRTM4, FGF14, MMD2, TNR, CSMD1, UBC, SLC35F3, PLXNA4, PTMA, NTNG1, CSMD3, COL5A2, SLC39A11, MT3, NKAIN2, CCSER1, ARHGAP10, SCN1A, NECAB1, TUBB4A, TMEM108, CCDC200, ZNF804A, NXPH1, EPHA6, FMN1, MAN1A1, GPC6, NOVA1, ARL6IP5, WWC1, ZEB2, FRMD4A, CAMK2N1, AGBL4, BRINP2, GALNTL6, RBFOX1, ZNF804B, SEZ6L, P2RX7, KHDRBS3, VCAN, SPARCL1, LRRC4C, JUND, KCNQ3, RALYL, ZNF98, CAMK1D, LGI3, ERBB4, KCTD16, GRIK4, SGCD, RIMS2, SLC17A7, NRXN3, KAZN, KCNC2, KCNH5, GRIA1, CADPS2, CCK, NFIA, MDGA2, CNTNAP3B, SLIT3, HNRNPA3, PDE10A, EPHA5, COL5A3, PDE8B, LRP1B, CTBP1, CALN1, HNRNPK, POU6F2, DAB1, GRIA4, ARPP19, XYLT1, ARAP2, TUBB2A, GRIK1, CNTN5, ZFAND5, CLU, CNTN4, CDH13, GRM3, LCORL, CTNNA3, GRIN2B, EEF1A2, INPP5D, PLXDC2, FGF12, ADGRL2, GABRA2, SPOCK2, ZEB1, SYT1, DPYD, GJA1, SGCZ, SDK1, APPBP2, RAB11B, EGR1, TAFA1, FRAS1, TAFA2, SERPINE2, NEFM, NFIB, CELF2, ENO1, STXBP6, CAMK4, PAFAH1B2, PTPRK, CACNA1E, MEIS2, DOK5, EEF1A1, SYNDIG1, ZDHHC20, RGS7, GRM8, PCDH11X, DSCAML1, APOE, CDH12, SLC39A10, PRKCB, HECW1, ROBO2, TMSB10, NEFL, HSPH1, CST3, NRGN, PHACTR1, CHN1, PEX5L, CACNB2, DOK6, WFDC1, ASPNAT, GALNT18, RHOB, CSGALNACT1, IPCEF1, TSPYL1, MAPK4

Column: 12859_2023_5278_MOESM1_ESM.xlsx-Subtype_II_DEGs-Symbol
Genes (211): TMEM132D, JUND, TNR, SLIT3, POU6F2, GALNTL6, TSPYL1, RGS7, CALN1, ZNF804A, GRIK4, ZHX3, APPBP2, FRAS1, NEFM, PIP4K2A, SCN1A, CTBP1, ARHGAP10, GALNT18, NFIB, DOK5, RALYL, NTNG1, VMA21, SHISA9, CAMK4, PRKCB, NRXN1, CAMK2D, COL5A3, MT3, LRP1B, GABRA2, PLXDC2, SLC35F1, XYLT1, FRMD4A, CCSER1, CLU, CNKSR2, LCORL, TSPAN7, GRM3, DOK6, GRIA4, PDE8B, GRID2, KHDRBS3, LGI3, CACNA2D1, PCSK2, SERPINI1, ZDHHC20, SDCBP, KAZN, DPP6, RHOB, GRM5, DPYD, HECW1, NXPH1, CDH13, CHN2, ADGRL2, TAFA2, PLXNA4, NRXN3, KCNIP4, PEX5L, KCNH7, GABRG3, IPCEF1, GRIK1, SLC39A10, GABRB2, PHACTR1, CELF2, ZEB1, DIRAS2, PTPRK, TUBB2A, CNTNAP3B, EEF1A1, RBFOX1, MEIS2, EEF1A2, SNCA, SYT1, SEZ6L, SLC35F3, GPC6, SYNDIG1, CCK, LRRC4C, ZNF804B, DSCAML1, CACNB2, CCDC200, WBP2, PTPRT, AGBL4, GRM1, KCTD16, EFHD2, SLC39A11, FGF12, SPARCL1, PAFAH1B2, NEFL, ZNF98, FGF14, CNTNAP2, ARPP19, WWC1, SGCD, NECAB1, GRIN2B, PTMA, IL1RAPL1, P2RX7, TENM2, CNTN4, CAMK1D, ROBO2, CSMD1, CSGALNACT1, HNRNPA3, CADPS2, LRRTM4, TMSB10, CST3, WFDC1, PCDH11X, SLC17A7, SERPINE2, VCAN, SLC4A4, NEGR1, SDK1, TMEM108, INPP5D, PAM, SPOCK2, ARAP2, GRIK3, ASPNAT, MDGA2, CHN1, NKAIN2, F3, CUX2, HSPH1, GRIA1, CANX, RIMS2, BRINP2, NELL1, GPC5, RIN2, LINGO2, MAN1A1, CAMK2N1, APOE, NRGN, NFIA, COL5A2, GJA1, DGKG, CNTN5, SGCZ, FMN1, PDZD2, LMO4, NOVA1, ZEB2, TAFA1, EPHA5, HNRNPK, GRM8, UBC, ERBB4, KCNC2, DAB1, FLRT2, MMD2, ARL6IP5, TUBB4A, CACNA1E, CDH12, PDE10A, RFX3, MAPK4, RAB11B, ENO1, KCNH5, ELAVL2, GNAL, BRINP3, SLC7A11, EGR1, CTNNA3, PHYHIP, STXBP6, UNC5C, ZFAND5, CHRM3, KCNQ3, CSMD3, NDST3, EPHA6

Column: 12859_2023_5278_MOESM1_ESM.xlsx-Subtype_III_DEGs-Ensemble_ID; 12859_2023_5278_MOESM1_ESM.xlsx-Subtype_III_DEGs-Symbol
Genes (638): F3, GRM7, LNPEP, TBCB, ZBTB18, NOVA1, CDC14B, PRDX1, CASD1, CAMK2D, PDE1C, ARFGAP1, IRF2BP2, G3BP1, HES5, NEFM, UNC13C, EEF1A2, H1-10, NRXN3, PTP4A1, PXK, CD81, PLA2G4C, NAV1, NCALD, MARCHF1, KCNMB4, FRMPD2, NONO, PTPRK, SLC22A10, NCAN, SGCZ, ATF4, PTGFRN, IFIT5, CDH7, SATB2, HSPA1A, SERPINE2, PCSK5, CHST1, KCNH7, SDCBP, RAB3C, RNF44, CDH12, MEGF11, KLF13, ATRNL1, SFMBT2, RYR3, CACNB2, SCG2, CPE, CALN1, SPARCL1, HPCAL1, ARL4C, LGI3, SAMD1, HSPA1B, PCBP1, GUCY1A2, TMTC1, DNER, ARPP21, RGS6, EPHA4, CALR, HBA2, CCAR1, FAM171A2, PCDH17, TSHZ2, LMO3, PPP1R26, TENM3, DIRAS2, CACNA1E, GNG2, CDK6, CACNA2D1, ZNF385B, ATP6AP1, MAU2, MALRD1, ETV6, EGR1, CDKN1B, CSGALNACT1, FZR1, GPC6, WFS1, CCND3, HS3ST4, GAD1, SORBS2, GRIK3, FSCN1, SEMA4A, TSPAN7, HNRNPA3, ANP32A, CBX4, NHS, FRAS1, LENG8, RIT2, KIFC3, SYN3, LYPLA2, DGCR2, CELF2, DICER1, NECTIN1, BRINP3, DOCK1, TSPAN3, MYO1D, WHRN, UBA1, SREBF2, TMEM33, ERBB4, ARRB1, AMER2, MARCKS, DUSP7, FRMD4B, TRMT9B, PMEPA1, ASIC1, GRIA3, USP32, TMEM222, MAP7D1, CNTNAP3, PAM, UBALD2, NR2F2, CAMK2N1, SOWAHA, MCTP1, PDE7B, MAPK8IP1, PCDH10, FBXO30, TUBA1A, TMEFF2, GRM5, SIRPA, ATP1B1, HECW1, CASKIN1, GABBR1, FSTL5, HSPA8, HIP1, PLXNA4, ITGB8, CDH13, EEF1A1, AGAP1, ZNF804B, GRIN2A, GJA1, RGS7, STK17A, NDST3, PCDH7, NEGR1, ADORA1, SPARC, CCDC200, IPCEF1, WBP2, SCD5, DOCK10, TMEM132D, CNR1, PDE1A, ZMIZ1, KCTD16, SERF2, ATF7IP, NFIB, GPR156, RABAC1, EFHD2, ATP1B2, SLC35F3, CADPS, GANAB, CDH8, ANO3, CRIM1, SPECC1, APOE, DPYD, ZNF770, XYLT1, ZMAT3, NEFL, RAB11B, UBE2Z, IRF2BPL, PCYT2, SLC24A3, ZNF208, PHLPP1, PTPRO, FOS, RBM42, TTYH3, RAB5A, SDC4, KPNA4, SYT17, SHISA6, PCGF5, PTMA, PPDPF, SHROOM3, SBDS, NELL1, FRMD5, KALRN, NAP1L4, BTBD3, LAMP1, RNF220, OAZ2, OLFM1, H2AZ2, GRIK2, RBMX, SMPD1, NFIX, WWOX, FRMD4A, PABPC4, NRXN1, KHDRBS3, PHIP, TET3, TMEM47, GIT1, FXR2, NOS1, MTUS2, GRIK4, ACOT11, HSP90B1, MSI2, PTPRF, PLCB4, ZBTB16, DAB1, VGF, CAMK4, PCLO, ABCB1, GALNTL6, MSMO1, FABP5, UST, KCNH5, STMN4, UBB, RRAD, GRIA1, INSIG1, BIN1, TOB1, ARHGAP10, SPRY2, ID2, UBTF, SLC39A11, GPR37L1, KLF6, CDC34, PDGFRB, KLF9, TMSB10, TNFAIP6, PLS3, PPP2R3A, SLC1A2, DOCK4, SLC4A7, ASAP2, GNG7, ZEB2, RPL37, GRIA4, ARMH4, DCC, RFX3, SERPINI1, ZNF124, NPTXR, LBH, BRINP2, ATN1, SORCS1, ELMO1, ARHGAP24, RHOA, PRR16, UBL3, RGS5, SHC4, TPPP, TET2, ERBIN, ST8SIA4, FJX1, PTPRD, EDF1, LPGAT1, QKI, BMP7, PHYHIPL, ELAVL2, LIFR, LINGO2, ARPC5, PCBP2, ZCCHC3, C5orf24, ADAMTS19, NXN, TAC1, CTSB, HNRNPAB, UBC, SYT1, GTF2IRD1, ZNF331, ZFPM2, WDR1, ASIC2, TLL1, PHYHIP, BACE2, SLC39A10, FSTL4, PHACTR1, STXBP5L, RND3, ENO1, DERL1, SELENOT, NR6A1, CACNA2D3, OLFM3, RAB5B, DIPK2A, PTPRT, SNCA, ST6GALNAC5, AGBL4, RYR2, ERC2, EPM2AIP1, PTH, GRINA, CAMK2A, CHRNA4, UBA52, GASK1B, UNC5D, SLCO1C1, KHSRP, SLC17A7, SPOCK1, RUNX1, PEG10, KCNC2, CTBP1, PTPRJ, UBQLN2, ZFAND5, SHISA9, PRKCSH, SUPT5H, GRM8, RORB, FOXJ2, BCL11A, PDYN, APMAP, OPCML, PLXDC2, LUZP2, MT3, OLIG2, SLC35A2, HSD17B12, SDC1, DNM2, PNPLA6, PLEKHA5, NUFIP2, ENPP2, CHMP1A, CAMK2G, SNX29, SGTA, SPHKAP, SERINC5, ETV1, ASPNAT, RPL36, ARL6IP5, ARPP19, CSMD1, DYSF, HDAC9, HRH3, MMP16, IL1RAPL2, CLIP4, RORA, CPEB2, COBL, MGAT4C, EDIL3, LANCL1, ENPP4, DSCAML1, TMED10, CECR2, DGKG, AGL, VSTM2B, VPS28, KCNIP4, BNC2, LRRTM4, SMG7, LRCH3, CARMIL1, CLSTN2, GABRB2, CLU, TMEM132A, NR4A3, MAGI3, CHMP4B, TRHDE, AK5, ENC1, ZNF423, NOX4, ASPH, NREP, SPCS2, CNTN3, YPEL2, APBB2, GNAL, TAFA2, ADGRG1, CSPG5, RBM22, BSG, TMPO, OGFRL1, HNRNPK, NRGN, JUND, SLC38A2, CXXC4, AGPAT4, CHPF, FGF12, MEF2C, GDE1, B3GALT6, IL6ST, TRPM3, PHF13, HSPH1, ESRRG, RPL38, FBLN2, DLGAP1, NPAS3, KHDRBS2, RALYL, APLP1, TMTC2, TMBIM6, PDE4B, ZBTB44, EHMT1, GRIN3A, KDM4C, SASH1, EGFL7, GRIP1, MYO16, CTNNA1, MAF, DNAJB2, DHX9, INSR, KIF26B, WRNIP1, KATNAL2, TUBB2B, ETNPPL, KCNQ3, DSCAM, RGS12, CDH9, RPS6KA4, CSMD3, ASTN2, ZHX2, PPFIBP1, HEPACAM, ZNF565, KAZN, MAPK12, KIRREL3, GFRA1, SLC35F1, ADGRV1, CFAP53, GRID2, SEC14L5, RPS6KA2, FNBP1, CTNNB1, CCDC146, CACNA1B, TUBB2A, TMEM151A, DISP3, BPNT2, HOMER1, PAFAH1B2, GNAI1, GABRA2, SLC7A1, CADPS2, NRAS, NWD2, EPHA3, SAFB, NRG1, CXXC5, ZMIZ2, YWHAQ, FOSB, RYBP, PLD5, HLA-C, ARL8A, DENND11, SRSF3, CNPY3, C6orf62, MBD3, CEMIP2, PSMD10, HDAC1, COL11A1, HMGCS1, TUBB4A, PDZD2, DPP10, OTUD5, NECAB1, ADAP1, CD24, MAPK4, GALNT17, CNTN5, MFGE8, EEF2, SPOCK2, ARL5B, NUCLEOLIN, LMO4, SYNDIG1, POU6F2, COL21A1, ELOB, CANX, TRIB2, MFSD12, GRK2, CHN1, EPS15, SLC6A1, VMA21, SOX5, FKBP4, EPHA6, NSMF, ADAMTS17, SDC3, SLC1A3, NLGN2, NWD1, PDE10A, KDELR1, TNR, RBFOX1, SYN2, AFDN, DAZAP2, ATP6AP2, KLHL5, CBLN2, KLHL9, SH3GLB2, GULP1, CNKSR2, ATP2B1, SEL1L, TSPYL1, KSR1, STX8, AHCYL2, ATG9A, PHF10, KLHL1, TAPBP, GAD2, R3HDM1, TMEM115

Column: 12859_2023_5278_MOESM2_ESM.xlsx-DEGs_unique_to_subtypeⅠ-Ensemble_ID
Caption: Then, we analyzed the subtype-specific DEGs unique to each molecular subtype (Additional file **2**)  Additional file 2. Table S2: Molecular subtype-specific DEGs unique to subtypes along with the regulation direction and |logFC| relative to other molecular subtypes, and those differentially regulated among different molecular subtypes relative to controls
Genes (215): TNK2, JUN, KANSL1L, TMTC4, PCDH15, FUT8, CX3CR1, MCTP2, TRPS1, KCND2, GLIS3, CXCL14, SH3GL3, FAM174C, NECTIN3, ARHGAP42, DRD4, ARL15, CEMIP, SLC8A1, NRF1, ACAP3, SRRM2, PDLIM5, PTAR1, CDH10, LINC02798, PITPNC1, COL18A1, TSHZ1, PFKFB3, GABRG1, TNIK, DTNA, RER1, FDFT1, CALB1, SLC24A2, LPIN1, FGFR2, FERMT1, LRFN5, HS6ST3, CERCAM, GAREM1, DIAPH2, KCNB2, OLIG1, PLCL1, FBXW5, PAG1, ADD3, SLC44A5, EYA1, ELAPOR2, SORT1, SMOC1, KCNA2, CNTNAP5, SEMA5A, LSS, RERG, CAPS2, SNTG1, GSG1L, LAMP2, CDH18, ZC4H2, PTPN13, SPOCK3, KCNT2, FRMPD4, GALNT13, KCTD8, TMEM165, ETV5, PAQR8, GPR158, MBP, HIF3A, ACAT2, DCLK2, MYRIP, LHFPL6, DENND2A, MAN2A1, TMEM144, COL20A1, ELL2, ALCAM, ZNF652, ANKRD12, PLPPR1, PTN, CHST11, PCP4, SRCIN1, MT1E, DPY19L1, DGKB, ARHGAP5, ELP4, RUNX1T1, SHTN1, COL9A2, JUNB, PTGDS, ZNF428, ROBO1, SGK1, DACH1, ADCY8, SST, DPP7, SQLE, CHSY3, CA10, PHF21A, SHC3, TSC22D4, DAAM2, SLC9A9, FGFR3, PLCXD3, ZBTB20, LEPR, SOX6, RFTN2, OPHN1, OLFM2, ADGRB1, AQP4, RASGRF2, CACNG4, SLAIN1, ITM2C, ZNF518A, PNOC, GPS1, EYS, CRB1, CCND1, RIMS1, ZFYVE16, KAT2B, PCDH9, PRKG1, CDH20, ST6GALNAC3, BBS9, HS3ST5, FARP2, GAB1, NKAIN3, TRPC6, SLIT2, MED12L, SCN9A, CLIP2, LHFPL2, SHC2, RHOBTB3, TTC28, EFNA5, PER1, NBPF19, ACTN4, PTPRZ1, LAMTOR1, TLE4, MPPED2, GLUL, SPART, ZNF704, RPL13, MVD, TMEM259, CIRBP, KANK1, PTPRE, NETO1, CRH, ANKRD55, KCNQ5, PDZRN4, CASK, ELFN1, TRPC4, PLCH1, ADIPOR2, BDNF, HCN1, GLCCI1, MYO6, PIGN, FAM13A, NHSL1, RPS24, RBMS3, FAM241A, SCD, LRP2, FAT3, RRP1, MET, SYNPR, FAM107A, FADS2, FEZ1, CLDN11, NR4A1, RPL37A, SORL1, SEMA6D, TBC1D4

Column: 12859_2023_5278_MOESM2_ESM.xlsx-DEGs_unique_to_subtypeⅠ-Symbol
Genes (216): DGKB, PTPN13, FADS2, ZNF117, SST, ST6GALNAC3, KCTD8, ELAPOR2, DTNA, GPR158, ROBO1, AQP4, MAN2A1, KCND2, KCNT2, FAM13A, LEPR, GLIS3, PRKG1, TSC22D4, NECTIN3, EYS, RRP1, SLC8A1, SRRM2, FDFT1, ARHGAP5, LSS, RBMS3, CDH10, CX3CR1, CDH20, TRPS1, NRF1, DENND2A, ADCY8, ELL2, FARP2, SLC9A9, NBPF19, DCLK2, DPP7, PAQR8, RPS24, PITPNC1, ACAT2, FAM107A, KCNB2, KCNQ5, GLCCI1, SLC44A5, DPY19L1, LAMTOR1, NR4A1, NKAIN3, CLDN11, MT1E, ADD3, PLPPR1, SPOCK3, SQLE, PHF21A, ZNF428, CXCL14, LPIN1, PTAR1, HS6ST3, HCN1, ETV5, PTN, TLE4, DACH1, PDLIM5, CALB1, MET, NHSL1, PLCH1, TSHZ1, FAM241A, ZNF518A, MYRIP, SPART, CEMIP, GABRG1, ACAP3, SCD, CCND1, RFTN2, PLCL1, SYNPR, FRMPD4, SORL1, ARL15, RER1, ELP4, FAM174C, BDNF, LAMP2, KCNA2, ZFYVE16, RPL37A, LHFPL6, KAT2B, CRH, MED12L, ADGRB1, ZNF704, TMEM144, PLCXD3, RUNX1T1, SLC24A2, LRFN5, TNIK, LHFPL2, KANSL1L, TNK2, GPS1, COL18A1, ACTN4, TTC28, PFKFB3, MPPED2, PCDH15, SHC2, OLIG1, SEMA5A, SRCIN1, OLFM2, SOX6, MBP, FAT3, CAPS2, SHTN1, CA10, CDH18, PDZRN4, NETO1, MVD, PTGDS, TMEM165, MCTP2, CIRBP, GLUL, DAAM2, ALCAM, CNTNAP5, PCP4, ITM2C, SNTG1, PCDH9, GSG1L, CRB1, RPL13, FGFR3, PIGN, SLIT2, PTPRE, PER1, PNOC, LRP2, SHC3, ZC4H2, GAB1, CLIP2, KANK1, HS3ST5, SLAIN1, DIAPH2, ANKRD55, SORT1, HIF3A, SCN9A, OPHN1, TRPC6, CHST11, ADIPOR2, ANKRD12, SEMA6D, TRPC4, EYA1, CACNG4, FBXW5, RERG, CASK, RASGRF2, MYO6, ELFN1, CERCAM, GALNT13, TMEM259, FGFR2, FEZ1, FERMT1, DRD4, RIMS1, TBC1D4, ZNF652, GAREM1, SMOC1, ARHGAP42, EFNA5, SH3GL3, BBS9, PAG1, COL20A1, JUN, LINC02798, PTPRZ1, TMTC4, RHOBTB3, JUNB, FUT8, CHSY3, SGK1, ZBTB20, COL9A2

Column: 12859_2023_5278_MOESM2_ESM.xlsx-DEGs_unique_to_subtypeⅡ-Ensemble_ID
Genes (32): SCN1A, RHOB, APPBP2, LCORL, GALNT18, WFDC1, P2RX7, SDK1, SLIT3, INPP5D, NFIA, MEIS2, WWC1, TMEM108, MAN1A1, CAMK1D, GRIK1, DPP6, CHRM3, RIN2, CNTNAP3B, CUX2, DOK5, PDE8B, PCSK2, SEZ6L, PEX5L, ZHX3, PCDH11X, SLC7A11, DOK6, STXBP6

Column: 12859_2023_5278_MOESM2_ESM.xlsx-DEGs_unique_to_subtypeⅡ-Symbol
Genes (33): MAN1A1, GRIK1, CHN2, SEZ6L, RHOB, DOK6, DOK5, PCDH11X, NFIA, SDK1, PCSK2, APPBP2, SLIT3, RIN2, CUX2, TMEM108, WFDC1, DPP6, SLC7A11, CAMK1D, STXBP6, PDE8B, ZHX3, PEX5L, WWC1, LCORL, INPP5D, CNTNAP3B, P2RX7, GALNT18, CHRM3, MEIS2, SCN1A

Column: 12859_2023_5278_MOESM2_ESM.xlsx-DEGs_unique_to_subtypeⅢ-Ensemble_ID; 12859_2023_5278_MOESM2_ESM.xlsx-DEGs_unique_to_subtypeⅢ-Symbol
Genes (400): BSG, PNPLA6, UBA1, NUCLEOLIN, STX8, OLIG2, KLF13, EPM2AIP1, APBB2, TLL1, NCALD, GNG2, KIRREL3, ENPP2, SAMD1, DERL1, PLS3, SERINC5, LYPLA2, PABPC4, TMEM33, CHMP4B, EPHA4, AHCYL2, RPL38, SHROOM3, SATB2, ATN1, SLC38A2, DISP3, ESRRG, WWOX, SFMBT2, CD24, RBM22, PDE7B, ARL8A, SHC4, EDIL3, HRH3, VPS28, KLF6, NFIX, SUPT5H, CNR1, NPTXR, ZBTB18, EHMT1, TMPO, RPS6KA4, NXN, MFGE8, DOCK10, ELOB, SGTA, UBA52, TMED10, KLF9, PRDX1, SLC4A7, NAV1, ARRB1, SORCS1, CARMIL1, FXR2, ANO3, PTH, TNFAIP6, TAC1, ZNF208, INSR, G3BP1, RBM42, LPGAT1, SBDS, PHYHIPL, OTUD5, ERBIN, MALRD1, CPE, WRNIP1, ABCB1, BMP7, KDM4C, TMEM132A, SASH1, CHST1, CASD1, TMEM115, ZNF331, LAMP1, PXK, SH3GLB2, KLHL1, PTPRO, ASIC2, SPECC1, DHX9, CTSB, RUNX1, SAFB, PLA2G4C, PTPRJ, GAD1, DYSF, ARFGAP1, PPP1R26, NCAN, CDC34, KCNMB4, SPCS2, KATNAL2, NOS1, ZNF124, YWHAQ, CLSTN2, IRF2BP2, FOSB, HES5, APMAP, ASAP2, TOB1, NUFIP2, TMEM151A, FBXO30, MAPK8IP1, UNC13C, APLP1, CNPY3, TSHZ2, ADAMTS19, PCYT2, SEL1L, CNTN3, GANAB, HDAC1, PTP4A1, ADORA1, MAPK12, DNAJB2, CTNNA1, TSPAN3, DLGAP1, BIN1, H2AZ2, IRF2BPL, LBH, GPR156, USP32, ATF7IP, BNC2, B3GALT6, ENPP4, KDELR1, FSCN1, PPFIBP1, NR6A1, LRCH3, KLHL5, SCG2, CRIM1, ETV1, ATP2B1, ETNPPL, HNRNPAB, MAP7D1, KPNA4, HSPA8, WHRN, PTPRF, SDC4, PCDH17, PCBP1, UBB, ADGRG1, SLC7A1, H1-10, DENND11, SPOCK1, WDR1, SCD5, PPP2R3A, CXXC5, GAD2, DNM2, FZR1, STXBP5L, RPL37, ZNF423, KLHL9, ADGRV1, ZNF565, CDH9, IFIT5, TET2, FKBP4, UST, TMEM222, ATG9A, CCDC146, SLC35A2, NLGN2, SERF2, FAM171A2, AMER2, TRIB2, MBD3, BPNT2, PLEKHA5, KIFC3, COBL, EEF2, PRKCSH, ENC1, HEPACAM, TENM3, ADAMTS17, ACOT11, CHMP1A, ADAP1, RRAD, AFDN, NECTIN1, GRK2, CEMIP2, GTF2IRD1, PHF10, CECR2, SLCO1C1, PHIP, LNPEP, YPEL2, BCL11A, DNER, GRIP1, SLC6A1, FABP5, CDKN1B, EPS15, UBE2Z, LENG8, DGCR2, MFSD12, FRMD5, NOX4, CHPF, LUZP2, GRIA3, DSCAM, HS3ST4, GRIN3A, NWD1, MARCKS, PEG10, COL21A1, NHS, HBA2, MSI2, ANP32A, AGL, SRSF3, IL1RAPL2, HSPA1B, TPPP, TBCB, RND3, RAB5B, PHLPP1, ST8SIA4, OAZ2, SMG7, MAGI3, SHISA6, GNG7, SPARC, RHOA, DIPK2A, PPDPF, ZMIZ1, ASIC1, DAZAP2, BTBD3, KHSRP, GIT1, SMPD1, SIRPA, RYR2, PCDH10, KSR1, TAPBP, ELMO1, CFAP53, PDYN, NR4A3, PTGFRN, ARPC5, MTUS2, SEMA4A, GRIN2A, C5orf24, ATP6AP2, SELENOT, EGFL7, GASK1B, LIFR, TET3, ZNF770, ZCCHC3, RNF220, CCND3, CD81, AGPAT4, C6orf62, ATP6AP1, MAU2, GDE1, RPS6KA2, ATF4, ZMIZ2, TMEM47, RAB5A, TMTC2, MAF, CNTNAP3, CALR, CBX4, SDC3, CLIP4, FRMD4B, ATP1B2, DICER1, NRAS, ATP1B1, HSP90B1, LMO3, FOXJ2, GRINA, MEGF11, NONO, TRMT9B, SEC14L5, HLA-C, SDC1, SPRY2, DCC, SOWAHA, FSTL4, OGFRL1, ARHGAP24, STK17A, ASTN2, MYO1D, CACNA1B, CDC14B, SPHKAP, GFRA1, RNF44, SYN3, FRMPD2, KALRN, FJX1, HPCAL1, PMEPA1, WFS1, BACE2, MYO16, HIP1, OPCML, ETV6, PDE1C, DOCK1, DUSP7, PCBP2, SLC1A2, NR2F2, LANCL1, VSTM2B, CHRNA4, CTNNB1, RPL36, ARL4C, ZBTB16, CDH7, PSMD10, TMTC1, PHF13, ARL5B, SYT17, UBALD2, GABBR1, HSD17B12, UBTF, NWD2, CAMK2A, SNX29, COL11A1, FNBP1, ZBTB44, NAP1L4, CCAR1

Column: 12859_2023_5278_MOESM2_ESM.xlsx-DEGs_common_to_all_subtypes-Symbol
Genes (16): CHN1, KHDRBS3, CNKSR2, NRGN, HSPH1, SERPINI1, LRRTM4, KAZN, NEFM, SLC39A10, CLU, APOE, KCNH5, FRMD4A, CNTN5, TUBB2A
